Paper: PMC9476652
Gene lists read by software from the paper's tables and supplementary files (Rummagene). Names were converted to human gene symbols, whatever the organism studied; row order is not kept.

Column: ez2c00467_si_001.xlsx-Table_S1-Unnamed_4; ez2c00467_si_001.xlsx-Table_S1-Unnamed_10; ez2c00467_si_001.xlsx-Table_S1-Unnamed_16
Caption: ez2c00467_si_001.xlsx
Genes (6): CD1A, C4A, C2, DIO2, C3, CD1D
